Paper: PMC5359597
Gene lists read by software from the paper's tables and supplementary files (Rummagene). Names were converted to human gene symbols, whatever the organism studied; row order is not kept.

Column: srep44849-s2.xls-S4_Top_genes_in_top_pathways-Unnamed_3
Caption: Supplementary Tables
Genes (18): CD164 C4BPA BCL2A1 MACF1 RBM15B AHNAK RBFOX3 STK17B SIGLEC1 HNRNPR ACR HNRNPDL DNAH2 TXNL4B OAS3 APOBEC3H CBS SWI5

Column: srep44849-s2.xls-S5_All_genes_in_pathways-Unnamed_2
Caption: Supplementary Tables
Genes (356): AGA PLSCR1 KIF22 PLCD1 RAC3 ATP11B LAG3 APOBEC3D RBM15B ADM2 SMC4 ULBP2 FOXD1 IFI27 HPGD HS3ST5 MMS22L EDEM2 SNTG2 STK17B NLRC4 CMA1 C8G CDC25B MAP3K20 CD55 THAP9 IRAK3 GYG1 PRCP PPARGC1A PDGFRB BMP2 SUPT16H OAS3 RAPGEF3 SFRP5 PSENEN BRAF RGS9 EXOC3L4 TNFSF8 KIR2DL1 MX1 CBS ILKAP CUL4A PTEN HIVEP3 ARHGEF5 CDK5 TXNL4B C4B FASLG CLK1 IL1RN ELP3 DMAP1 SRSF12 FAM76B NSRP1 GPR84 C4BPA UTS2 DSE CLEC6A GAS2 CCAR1 BRSK1 DCLRE1A KRIT1 PSPC1 UBE2W MAP4K1 CD83 SOCS1 NDUFS1 FUT6 IL18R1 RFT1 MC1R EREG TYROBP SYNE2 HERC5 EPHB2 CLEC5A S100A7 SNX13 UPP1 NOTCH3 UGGT2 EXOSC10 CCND3 SURF1 ZFYVE28 ABCG2 MAD2L1BP GALNT1 AHSP NRARP SULT1A1 FCN1 PRPF6 GATA3 CD8A SLC25A42 TNF DPYSL4 GBGT1 CIZ1 FUT7 CD14 CSPP1 NUAK1 PLA2G10 CDK9 TSPO ALKBH1 ORC4 SLC49A4 RASAL3 THY1 GFRA3 MT2A UBE2I ELF3 SRSF5 RASAL1 DNAJC2 PTGER4 THAP5 EIF2AK2 MGAT1 PNPLA7 DNAH12 MMP15 IFNG STRADA CPLX2 CD44 POU4F1 S100A12 MAP2K6 SYNE1 ARFIP1 NSD2 SENP6 IL7 BTG1 ZNF148 OSCAR FBXL5 LYNX1 AHNAK ANK2 U2SURP LTBP4 MPHOSPH10 ARL8B ACR ACTN3 SERPINB2 GRXCR1 RPH3AL SH3PXD2B SMARCA4 GAD1 ANGPTL2 GABRA5 ARHGEF15 RUVBL1 HLA-DRB1 GBP3 CCL4L2 BCL2A1 NABP2 SEMA4C ITGB7 ADGRB1 AVPI1 HNRNPDL TOP2B VCPKMT APOBEC3G SFSWAP TOR1A SWI5 NAIP GPR3 IFITM1 SCIN SUPT5H KIR2DL4 BBS2 NUMBL COL22A1 C3 LIFR OSTM1 PLA2G1B RIN1 ASIC1 S100A9 PRIMA1 BAD TUBB2B DDIT4 ROR2 SCN4B PTP4A1 PIK3R3 ELMOD2 LMAN2L TOR4A DDX46 FCER1G DDIAS DDX1 ADGRG1 ENDOU RBM17 NLRC3 UNC5A PPM1G PTPRM NFATC4 RAB8B RAB3A IL12RB2 IRF7 PELI2 CTNNBL1 MYO10 PROK2 CX3CR1 FIP1L1 NOL8 IFI6 CRMP1 SYT1 IFT88 SF3B2 PPP2R3A COL24A1 CYP2J2 GCA TSPYL5 UBB EFNA3 ST6GALNAC3 VNN1 AGRN CHL1 FGD4 DNAH2 CCL7 SHB CEP250 CHAF1A PLA2G5 RAB33B BARD1 DAD1 ITIH4 NFATC2 CSGALNACT2 LAMP3 EIF2B5 MVK CPAP SERPINB1 GAS2L2 UNC13A CXCR4 PAG1 LIN7A PAXIP1 MARCKS GPD2 PRPF31 SAMSN1 MACF1 RALGDS ITGAL RRAGD DNAAF10 SPHK2 NAT1 DPH3 NME6 NDRG2 PYHIN1 GPC6 MPZL2 SIRPB1 IL6ST TAC1 HDAC1 ZNF683 NGFR SIGLEC1 EFNA1 AP5M1 RSAD2 HPS4 OAS1 MYO1C SMARCE1 FKBP2 SLC38A2 CCNA1 FAIM FANCI CD86 ANXA3 RNF212 F5 MAPK12 PDGFA SHANK1 RBFOX3 PFKL CD164 PARP15 TWIST1 HNRNPR GFI1 KCNE3 NRG1 ITGB1 SACS GMFB EXOC6 PTPN14 EZH2 MCM5 E2F7 GLIS2 SOX10 TNFSF13B SLAMF8 NKD2 SERPINB9 TLR5 DDX10 MYO6 CADPS2 PPP2R2B APOBEC3H OSBPL7 ETFBKMT ACSL5 GPC2 CLK4 CX3CL1

Column: srep44849-s2.xls-S10_All_genes_in_modules-Unnamed_2
Caption: Supplementary Tables
Genes (568): SUPT16H RIN1 KIF22 RGS9 ARFIP1 ZNF649 HARS1 NAT1 ACSL5 MRPL4 PPP1R14C FAM227B EDEM2 SEMA4C BARD1 TMEM123 SRRT RALGDS MPHOSPH10 HTRA1 CCND3 VSTM4 IL12RB2 SAMTOR ANXA3 SMC4 ZNF230 LAPTM4A MC1R QPCT PHF7 PLA2G1B DCP2 SENP6 CYSTM1 AGA NPRL2 SLC16A9 SHB LIFR OAS1 RAB32 ORC4 DMAP1 CRMP1 DAD1 TLR5 NSD2 JAKMIP3 TBC1D15 BRD9 MTERF3 TMEM260 PKN3 COL24A1 PDS5A ZNF250 CX3CL1 SUPT5H MPRIP CPLX2 IFITM1 TOR1A FANCI RAPGEF3 PHLPP2 ENDOU ST6GALNAC3 H4C3 TEFM BRAF SPEF1 S100A5 TBL1XR1 SMIM3 ZBTB6 VCPKMT ELF3 BTG1 NT5DC3 WDR90 SPOPL CLK4 UTS2 CLVS1 TMEM98 SLC71A2 CD55 MYL3 TCAIM KANSL1L KCNJ13 PYHIN1 EXOC6 FIP1L1 PUS3 ABCG2 OAS3 PPM1L TXNL4B ANK2 BMP2 HOXB7 SYT1 CLHC1 AHNAK CCL7 MED30 BLVRB NHLH1 NDUFAF7 DDIT4 ANGPTL2 KCNA3 IFI6 FAIM SLC1A6 TNFSF13B IDH3B YIPF4 KLK14 MMS22L SULT1A1 CNIH4 PKD2L1 RGS20 ZNF358 PFKFB3 LCLAT1 ITGB1 EVI2A EZR DCTN4 HINT3 SLC16A4 LAMTOR3 PTPRM USP21 VPS26B THAP9 NUMBL CKAP4 FBXL3 BTF3L4 SH3PXD2B GFRA3 RAB33B SNX13 KIF19 PELI2 MS4A4A MED28 NKD2 SPHK2 AADAT PRPF31 GLOD4 SLC4A3 LTBP4 LIN7A HOXA6 NOTCH3 PTP4A1 PTP4A3 HIVEP3 VPS52 IGSF3 HNRNPDL PROK2 ILKAP GPALPP1 CD86 ATP11B PFKL OSBPL7 HDAC1 MPZL2 CTNNBL1 SLC37A3 NEK5 TAC1 FBXL5 IRF7 MAP2K6 SLAMF8 CSPP1 BTBD18 C4B FAM174B PAXIP1 METTL4 S100A9 TADA3 PPARGC1A AGAP1 PPM1G TWF1 MYBPH PAG1 ZNF787 AGRN FAM76B RMC1 CUL4A GPRIN3 SYS1 PTEN DDX46 CEP250 SF3B2 TPTE OLAH KLK7 DPYSL4 KIAA1958 DDX10 IRAK3 PARD3B ZNF37A CBS GCA ZNF446 S100A12 CHGB CADPS2 IFT88 SYNE1 DMPK KIF21A MGST1 S1PR4 ZNF483 GLB1L2 GMFB PTPN14 FCER1G DDX1 RUFY2 MYO6 MGAT1 SCIN HNRNPR PGAP2 NME6 MT2A MYO10 NRG1 SHANK1 SAAL1 SLC25A42 LIMA1 COX8C SCD5 NOP16 TM4SF19 RFT1 UNC5A PHF14 RPH3AL RBPMS ETFBKMT AHSP TSPYL5 PER1 CD8A LMBRD2 DPH3 ASIC1 RNASE1 CRIPT CSGALNACT2 PPP2R2B AKAP9 SOCS1 PSENEN GREM2 KIR2DL4 SRSF5 GPC6 EFR3B PEF1 UGGT2 APOM MARCKS RNF212 SFT2D1 MX1 LPCAT4 CLSTN1 SLC30A6 DZIP3 UPP1 C3 SACS EXOSC10 PPP2R3A TYROBP BKGD FOXD1 GOLGA5 TP53I11 FCN1 PHF10 FGD4 PRPF6 CXCR4 DYDC1 GYG1 GABRA5 ADGRB1 MCM5 CD164 DNAH2 CIZ1 EIF2B5 MMAB MRPS9 SLC49A4 KLF15 PCSK7 DSE SFRP5 SMARCA4 NDRG2 ARHGEF35 PRIMA1 SMPDL3A CD44 NABP2 NSRP1 MYEF2 CYP2J2 ZNF208 ACR CYBRD1 PPP1R27 MLYCD ANKFN1 HERC5 MPLKIP CREG1 CSNK1G3 TWIST1 RUVBL1 MAP4K1 KCNT2 FUBP1 LYNX1 SERPINB9 LSMEM1 TOP2B RAB3A LEPROTL1 SCN4B CD14 SYNE2 RAB11FIP5 CD83 IL18R1 ULBP2 SIRPB1 FAR1 PLSCR1 COPS7B UBE2W SFXN5 KRIT1 APOBEC3G SERPINB1 PLCD1 IFT54 MICALL1 RNF126 CDC25B PFKP ZNF410 GBP3 PRDM14 EIF2AK2 TRAF3IP3 PLA2G5 SRSF12 ITIH4 NOL8 UBE2I DECR1 GBGT1 ELMOD2 ZC3H10 RASAL1 SERPINB2 GPR3 IFI27 PRSS23 F5 SLC22A15 RIOK1 S100A7 TESMIN EIF5 S100A6 SFSWAP FRMD5 CENPU BRSK1 ITGAL RBM6 STK17B UNC13A BFSP1 AMN1 MLLT10 MAPK12 RGS18 PARP15 TMEM135 ABHD13 FHIP2B RAP1GAP HMGCS1 NLRC4 PTGER4 CLEC5A OSTM1 HTR1F DCLRE1A SMARCE1 CHL1 TLN2 VNN1 RAB40B JAKMIP1 GSKIP UBALD2 EFNA1 MTMR11 EZH2 TRIM46 FRA10AC1 ARHGAP44 RBM15B SELENOT LYZ PDGFA GPR84 CAPZA2 EFNA3 ARL8B TOR4A DNAJC2 GAD1 MAD2L1BP LYPLA1 PIEZO1 CDK5 RNF207 CST7 GATA3 ALKBH1 LDAF1 SRD5A1 CA10 OR1N2 AP5M1 SAPCD1 THAP5 TUBB2B CAPN2 PDGFRB RSAD2 AVPI1 PPP1R16A UBB KYNU RRAGD CLK1 ADGRG1 SLC25A1 MXRA7 RPH3A PHYHIP YOD1 RAVER2 HSD11B1 RPRD1A AREG MAFG SLC35A5 SIRAL2 KIAA1328 APEH ZNF492 TSPO TTBK2 CDK9 IWS1 EPCIP C1orf56 PI3 ZNF239 KCNH7 USP53 ZFYVE28 FKBP2 BRI3 SURF1 PIK3R3 PRSS50 FUT7 NFATC2 VAPA RAC3 C9orf72 CCDC15 TMED5 ELP3 LMAN2L HPGD ROR2 MVK PRCP CCNA1 SOX10 IFNG CLRN3 RBM17 FLVCR2 GPR141 CNTRL RSRP1 SLC12A8 IL7 ZNF438 OSBPL3 LRRC8B STRADA CX3CR1 GALNT1 PSPC1 COX15 LTAP1 IL6ST APOL4 SLC38A2 CDAN1 MACF1 SLC30A7 BCL2A1 METTL17 RAB8B EREG CCAR1 THY1 MYO1C SLC39A1 TNFSF8 ORM2 NRIP3 ZNF680 ZNF148 VPS13A DNAH12 SAMSN1 GPD2 HPS4 TCAF1 SLC44A1 ZNF141

Column: srep44849-s2.xls-S11_kME_module_48-Unnamed_1
Caption: Supplementary Tables
Genes (78): PLEKHF2 EIF4EBP1 EPCIP HS1BP3 SELL MLYCD IRAK3 HSPBAP1 ADGRL4 ZBTB18 PNP C14orf93 LMAN2L ZNF267 TBC1D15 PACSIN3 PER1 RAB31 TLR5 CLEC5A TWF1 MTMR11 FLVCR2 H1-0 ITGA7 IFITM1 CHI3L1 RAB33B SH3TC1 GABARAP MT2A PFKFB3 DRAM1 FGFR4 ZNF410 CSGALNACT2 MX1 ANXA3 USP53 RPH3AL LIFR EXT1 S100A6 FADD IDH1 ZNF250 CXCR4 CEP112 COX15 AKR1C1 STK3 TMED5 CCND3 SEC14L2 RAB13 CBS IRF7 RRAD BTG1 KANSL1L SP3 MFAP3 G0S2 TRAPPC3 PPP1R3D GNA15 SLC39A1 DDAH2 HERC5 RGS19 INTS6 SCYL3 TMEM243 TSPO MGAT1 TXNL4B DDIT4 LCMT2

Column: srep44849-s2.xls-S20_Mastrokolias_TMS_genes-Unnamed_1
Caption: Supplementary Tables
Genes (140): ZBED11 DNAAF5 CEBPA ZNHIT6 CCR2 SDHA HEATR5B FAM89B CX3CR1 RNASEK MTOR NCF4 ACER3 MTARC1 GLT1D1 MAP2K3 UBALD2 ST3GAL4 RNF10 WNT5A TSPO2 TBX21 OLIG1 AHNAK RNF135 HIPK3 SPACA3 CHD6 SLC25A22 KCTD10 TLR6 HSF2 SLC25A33 BAZ1B RIOK1 SLC2A9 HYAL2 R3HDM4 S100A11 TTC38 CD3G AAR2 AGTRAP SLC52A2 ZNF562 FPR1 GRAMD1A NMT2 ZNF320 S100A9 QPCT TMEM165 PTPN4 TP53I3 C2orf42 BOLA1 CLEC3B NT5DC2 KLRG1 CYSTM1 TFDP2 NIBAN1 ARL4C ST3GAL6 DES NOL3 MDN1 FMO4 DZIP1L ACAD9 TLR2 CKAP5 ARHGAP27 FYN RTN4 CYTIP MACROH2A1 PLIN5 RAPGEFL1 NCF2 ARAP2 DEPDC7 F12 GPI LILRB5 VCAN LAPTM5 C19orf38 HSDL2 FRAT2 ADGRG1 UBE2R2 RHOB ANXA3 PTCH1 PISD RPN1 KLRD1 CEP72 HENMT1 SFMBT2 RASA3 PYGM LMO2 HIVEP3 GNPTAB NR6A1 S1PR5 B3GNT8 FANCI SUN2 GNPNAT1 CDC42EP1 RGS14 SBK1 FASLG MCM3 AGK MACF1 TMEM109 UBAP2L MTRR STARD9 ZNF438 ST3GAL2 ZBTB18 IFNGR2 SART3 PPFIA1 NFATC2 AQP9 PROK2 PRSS23 SOCS3 ABCD4 CEP19 PRF1 CLK3 TEAD3 SIK1

Column: srep44849-s2.xls-S20_Mastrokolias_TMS_genes-Unnamed_3
Caption: Supplementary Tables
Genes (141): FYN F12 HIPK3 SBK1 NCF4 PTPN4 HIVEP3 B3GNT8 C19orf38 TMEM165 RGS14 PROK2 HSF2 MTARC1 GPI ZNF562 AGTRAP ACAD9 UBAP2L FRAT2 NR6A1 RNF10 ARAP2 NOL3 CEP19 MACF1 S1PR5 PPFIA1 AGK FMO4 RASA3 CHD6 ANXA3 MTRR GRAMD1A CYTIP TEAD3 TTC38 TLR2 RHOB SLC52A2 DNAAF5 VCAN SART3 MAP2K3 FANCI CCR2 OLIG1 TSPO2 LAPTM5 UBALD2 SPACA3 KLRG1 OTUD7B SIK1 ABCD4 KLRD1 MACROH2A1 PRSS23 ACER3 UBE2R2 CEBPA NT5DC2 ST3GAL4 SLC2A9 RNASEK ADGRG1 RPN1 ZNF320 CYSTM1 ST3GAL2 BOLA1 RAPGEFL1 PLIN5 LILRB5 RTN4 DZIP1L NIBAN1 STARD9 LMO2 MCM3 PISD TAF15 RIOK1 DEPDC7 GNPNAT1 HEATR5B ST3GAL6 MDN1 R3HDM4 SDHA GLT1D1 KCTD10 WNT5A SLC25A33 CX3CR1 CLK3 CEP72 TP53I3 ZBED11 S100A11 QPCT GNPTAB ARHGAP27 TFDP2 SFMBT2 IFNGR2 NCF2 ZNF438 AAR2 ZBTB18 S100A9 TMEM109 CD3G CDC42EP1 HSDL2 HENMT1 FASLG AQP9 ZNHIT6 CLEC3B PTCH1 TBX21 NFATC2 MTOR HYAL2 ARL4C FAM89B RNF135 AHNAK BAZ1B TLR6 PRF1 PYGM DES SOCS3 NMT2 C2orf42 CKAP5 FPR1 SLC25A22
